Paper: PMC11439672
Source: Rummagene, which extracts columns of genes from supplementary tables. Genes are given as human symbols even where the study used another organism, and not in the table's order.

Column: DataSheet2.xlsx-TableS1-Description
Genes (9): C12orf57 C2 C3 C4A C5 C6 C7 C9 SUPT20H

Column: DataSheet2.xlsx-TableS2-Description
Genes (8): C12orf57 C2 C3 C4A C5 C6 C7 C9

Column: DataSheet2.xlsx-TableS3-Description
Genes (10): C12orf57 C2 C3 C4A C5 C6 C7 C9 PLAC8 SUPT20H
